Paper: PMC8667787
Source: Rummagene, which extracts columns of genes from supplementary tables. Genes are given as human symbols even where the study used another organism, and not in the table's order.

Column: Table2.XLSX-Sheet1-SYMBOL
Caption: Click here for additional data file
Genes (1014): A1CF, AAR2, ABCE1, ACIN1, ACO1, ADAD1, ADAD2, ADAR, ADARB2, ADAT1, AEN, AGFG1, AGO1, AGO2, AGO3, AGO4, AIMP1, AIMP2, AKAP1, AKAP8, AKAP8L, ALKBH5, ALKBH8, ANGEL1, ANGEL2, APEX1, APOBEC1, APOBEC2, APOBEC3C, APOBEC3G, APOBEC4, ARHGEF28, ARL6IP4, ASCC1, ASH1L, ATXN1, ATXN2, AZGP1, BARD1, BCDIN3D, BICC1, BMS1, BOLL, BRCA1, BRIX1, BUD13, BZW1, BZW2, C11orf68, C1D, CACTIN, CALR, CALR3, CAPRIN1, CAPRIN2, CARHSP1, CCAR1, CCDC137, CCDC86, CCDC9, CD2BP2, CDK5RAP1, CDKN2AIP, CELF1, CELF2, CELF3, CELF4, CELF5, CHD2, CHERP, CHTOP, CIRBP, CLK2, CLK4, CMTR1, CMTR2, CNOT1, CNOT10, CNOT11, CNOT2, CNOT3, CNOT4, CNOT6, CNOT6L, CNOT8, CPEB1, CPEB2, CPEB3, CPEB4, CPSF1, CPSF2, CPSF3, CPSF4, CPSF6, CRNKL1, CRYZ, CSDC2, CSTF2, CSTF2T, CSTF3, CTU2, CWC22, CWC27, CWF19L2, DALRD3, DAP3, DARS2, DAZAP1, DAZL, DBR1, DCAF13, DCP2, DDX1, DDX18, DDX21, DDX23, DDX24, DDX25, DDX27, DDX28, DDX31, DDX39A, DDX3X, DDX4, DDX41, DDX46, DDX5, DDX51, DDX52, DDX53, DDX54, DDX55, DDX56, DDX59, DDX60, DDX60L, DEK, DENR, DHX15, DHX16, DHX30, DHX32, DHX34, DHX35, DHX36, DHX37, DHX38, DHX40, DHX58, DHX8, DHX9, DIMT1, DIS3, DIS3L, DIS3L2, DNAJC17, DND1, DNMT1, DNMT3B, DNTTIP2, DPPA5, DRG1, DRG2, DROSHA, DUS1L, DUS2, DUS3L, DUS4L, DXO, DYNC1H1, DYNLL1, DZIP1, DZIP1L, DZIP3, EDC3, EDF1, EED, EEF1A1, EEF1A2, EEF1D, EEF2, EFTUD2, EIF1, EIF1AD, EIF2A, EIF2AK1, EIF2AK2, EIF2AK3, EIF2AK4, EIF2B1, EIF2B2, EIF2B4, EIF2B5, EIF2D, EIF2S1, EIF2S3, EIF3A, EIF3D, EIF3E, EIF3G, EIF3I, EIF3J, EIF3K, EIF3L, EIF4A3, EIF4B, EIF4E2, EIF4E3, EIF4ENIF1, EIF4G1, EIF4G2, EIF4G3, EIF5A2, EIF6, ELAC1, ELAC2, ELAVL1, ELAVL3, ELAVL4, ENDOG, ENDOU, ENDOV, ENOX1, ENOX2, ERAL1, ERI1, ERI3, ERN1, ERN2, ESF1, ETF1, EXO1, EXOSC10, EXOSC2, EXOSC3, EXOSC4, EXOSC6, EXOSC7, EXOSC8, EXOSC9, EZH2, EZR, FAM120A, FAM120C, FARSA, FASN, FASTKD1, FASTKD2, FASTKD3, FASTKD4, FAU, FCF1, FDXACB1, FIP1L1, FLNA, FMR1, FSAF1, FTO, FTSJ1, FTSJ3, FUBP1, FUBP3, FUS, FXR1, FXR2, FYTTD1, G3BP1, G3BP2, GAR1, GATC, GCFC2, GEMIN2, GEMIN4, GEMIN5, GEMIN6, GEMIN8, GFM1, GFM2, GLE1, GNL1, GNL2, GNL3, GNL3L, GPATCH1, GPATCH8, GPKOW, GRWD1, GSPT2, GTF2F1, GTF3A, GTPBP1, GTPBP10, GTPBP2, GTPBP3, GTPBP4, HABP4, HARS2, HBS1L, HDLBP, HEATR1, HELZ2, HENMT1, HEXIM1, HEXIM2, HLA-DRB1, HMGB1, HMGB2, HNRNPA1, HNRNPA3, HNRNPD, HNRNPDL, HNRNPF, HNRNPH3, HNRNPK, HNRNPL, HNRNPLL, HNRNPR, HNRNPU, HNRNPUL1, HNRNPUL2, HSP90AA1, HSP90AB1, HSP90B1, HSPA9, HTATSF1, IARS2, IFIH1, IFIT1, IFIT2, IFIT3, IFIT5, IGF2BP1, IGF2BP2, IGF2BP3, IGHMBP2, ILF2, ILF3, IMP4, INTS1, INTS10, INTS2, INTS4, INTS5, INTS6, INTS7, INTS8, INTS9, IPO4, IPO5, IPO7, IPO9, IREB2, ISG20, ISG20L2, ISY1, JAKMIP1, JOSD2, KAT8, KHDC1L, KHDRBS1, KHDRBS3, KIF1C, KIN, KPNB1, KRR1, L1TD1, L3MBTL3, LARP1, LARP1B, LARP4B, LARP7, LARS2, LEMD3, LENG9, LIN28A, LIN28B, LLPH, LONP1, LRRC47, LRRFIP1, LRRFIP2, LSG1, LSM1, LSM11, LSM14A, LSM14B, LSM2, LSM4, LSM6, LSM7, LUC7L, LUZP4, LYAR, MAGOHB, MAP4, MARS2, MATR3, MAZ, MBNL1, MBNL2, MBNL3, MCTS1, METTL1, METTL14, METTL25B, METTL2B, METTL3, METTL5, MEX3B, MEX3D, MFAP1, MIF4GD, MKRN2, MKRN3, MOV10, MOV10L1, MPHOSPH10, MPHOSPH6, MRM1, MRPL10, MRPL11, MRPL13, MRPL14, MRPL15, MRPL17, MRPL18, MRPL19, MRPL2, MRPL20, MRPL23, MRPL24, MRPL28, MRPL33, MRPL34, MRPL35, MRPL37, MRPL38, MRPL4, MRPL40, MRPL42, MRPL43, MRPL44, MRPL45, MRPL47, MRPL48, MRPL49, MRPL51, MRPL54, MRPS10, MRPS15, MRPS18A, MRPS2, MRPS21, MRPS22, MRPS26, MRPS30, MRPS31, MRPS33, MRPS34, MRPS35, MRPS5, MRPS7, MRPS9, MSI1, MSI2, MSL3, MTDH, MTERF4, MTFMT, MTHFSD, MTIF2, MTIF3, MVP, MYBBP1A, MYEF2, N4BP1, NANOS1, NANOS2, NANOS3, NARS2, NAT10, NCBP1, NCBP2, NDUFV3, NGRN, NIP7, NKRF, NOA1, NOC3L, NOC4L, NOL11, NOL4, NOL6, NOL8, NOLC1, NOM1, NOP10, NOP14, NOP2, NOP58, NOVA1, NOVA2, NR0B1, NSA2, NSRP1, NUCLEOLIN, NUDT16, NUDT16L1, NUDT21, NUFIP1, NUFIP2, NUP153, NXT1, NYNRIN, OAS3, OASL, P4HB, PA2G4, PABPC1, PABPC3, PABPC5, PABPN1, PAIP1, PAIP2, PAIP2B, PAN2, PAN3, PAPOLA, PAPOLB, PAPOLG, PARK7, PARN, PARP1, PARP10, PARP12, PARP14, PARP4, PARS2, PATL1, PCBP1, PCBP2, PCBP3, PDCD4, PDE6B, PEBP1, PEG10, PELO, PHAX, PHF5A, PIWIL2, PLD6, PLRG1, PNLDC1, PNO1, PNPT1, PNRC2, POLDIP3, POLR1E, POLR2B, POLR2D, POLR2E, POLR2F, POLR2G, POLR2H, POLR2J, POLR2K, POLR2L, POLRMT, PPARGC1A, PPHLN1, PPIA, PPIB, PPIG, PPIH, PPIL3, PPIL4, PPP1R10, PPP1R8, PPRC1, PPWD1, PQBP1, PRDX1, PRKDC, PRP4K, PRPF19, PRPF3, PRPF31, PRPF38A, PRPF4, PRPF40A, PRPF6, PRR3, PRRC2C, PSIP1, PSMA1, PSPC1, PSTK, PTBP2, PTBP3, PTCD2, PTCD3, PTGES3, PUF60, PUM1, PUM2, PUS1, PUS3, PUS7, QKI, QTRT1, R3HCC1, R3HCC1L, R3HDM2, RAD51AP1, RAE1, RALY, RALYL, RAN, RANBP6, RAVER1, RAVER2, RBFOX1, RBFOX2, RBFOX3, RBM11, RBM12, RBM12B, RBM14, RBM15, RBM15B, RBM18, RBM19, RBM22, RBM28, RBM34, RBM39, RBM41, RBM42, RBM43, RBM45, RBM46, RBM48, RBM7, RBM8A, RBMS1, RBMS2, RBMS3, RBMX2, RBMXL2, RC3H1, RC3H2, RCAN2, RCAN3, RCC2, RCL1, RD3, REPIN1, REXO1, REXO2, RIGI, RIOK2, RIOK3, RNASE1, RNASE2, RNASE6, RNASEH1, RNASEH2A, RNASEH2C, RNASEL, RNASET2, RNF17, RNGTT, RNMT, RNPC3, RNPS1, RPF1, RPF2, RPL10A, RPL10L, RPL11, RPL14, RPL15, RPL18, RPL19, RPL22, RPL22L1, RPL23A, RPL24, RPL26L1, RPL27A, RPL29, RPL3, RPL31, RPL32, RPL34, RPL35, RPL35A, RPL36, RPL36AL, RPL37, RPL38, RPL39, RPL39L, RPL3L, RPL6, RPL7, RPL7L1, RPL9, RPLP0, RPLP1, RPLP2, RPN1, RPS10, RPS11, RPS14, RPS15, RPS17, RPS18, RPS23, RPS25, RPS27A, RPS28, RPS29, RPS4X, RPS5, RPS6, RPS7, RPS8, RPS9, RPUSD1, RPUSD4, RRBP1, RRP1, RRP12, RRP15, RRP7A, RRS1, RSL1D1, RSL24D1, RTCA, RTCB, RUVBL1, RUVBL2, SAFB2, SAMD14, SAMD4B, SAMHD1, SARNP, SARS2, SART3, SCAF1, SCAF11, SCAF4, SCAND1, SECISBP2, SECISBP2L, SETD1A, SETD1B, SETD7, SETX, SF1, SF3A2, SF3A3, SF3B1, SF3B2, SF3B3, SF3B4, SF3B5, SF3B6, SFMBT2, SIDT1, SIDT2, SKIC8, SLBP, SLC4A1AP, SLIRP, SLTM, SLU7, SMAD1, SMAD2, SMAD3, SMAD4, SMAD5, SMAD6, SMAD7, SMAD9, SMG5, SMG6, SMG7, SMG8, SMG9, SMNDC1, SND1, SNIP1, SNRNP200, SNRNP40, SNRNP70, SNRPA, SNRPA1, SNRPB, SNRPB2, SNRPC, SNRPD1, SNRPD2, SNRPD3, SNRPE, SNRPF, SNRPG, SNRPN, SNUPN, SNW1, SON, SPATS2, SPATS2L, SPEN, SRA1, SRBD1, SRFBP1, SRP14, SRP19, SRP54, SRP68, SRP72, SRP9, SRPK2, SSB, SSBP1, SSRP1, SSU72, STAU2, STRBP, SUB1, SUGP2, SUPT16H, SUPT4H1, SUPT5H, SUPV3L1, SUZ12, SWT1, SYMPK, SYNCRIP, SYNE1, SYNJ1, SYNJ2, TAF15, TARBP1, TARBP2, TARDBP, TCERG1, TCOF1, TDRD1, TDRD10, TDRD12, TDRD3, TDRD6, TDRD7, TDRKH, TEFM, TEP1, TERT, TEX13A, TFB1M, TFB2M, TFIP11, TGS1, THOC1, THOC2, THOC5, THOC6, THOC7, THRAP3, THUMPD1, THUMPD2, THUMPD3, TIA1, TIAL1, TIPARP, TLR2, TLR3, TLR7, TLR8, TMEM63A, TNPO1, TNPO3, TNRC6C, TOP1, TOP3B, TPR, TRA2A, TRA2B, TRDMT1, TRIM21, TRIM56, TRIM71, TRIT1, TRMT10A, TRMT10C, TRMT11, TRMT112, TRMT1L, TRMT2A, TRMT2B, TRMT44, TRMT5, TRMT6, TRMT61A, TRMT61B, TRMU, TRNAU1AP, TRNT1, TRPT1, TSEN15, TSLIG3A, TSLIG3B, TSN, TSR3, TTC14, TTF2, TUFM, TUT1, TXN, TXNL4A, TYW1, TYW2, TYW5, U2AF1L4, U2SURP, UBA1, UBA52, UBAP2, UBAP2L, UHMK1, UNK, UNKL, UPF2, UPF3A, UPF3B, URB2, URM1, USP10, USP39, UTP14A, UTP15, UTP18, UTP23, UTP3, UTP6, VARS2, WARS2, WBP4, WDHD1, WDR12, WDR3, WDR36, WDR43, WDR46, WDR5, WDR75, WDR83, WRAP53, XAB2, XPO1, XPO4, XPO6, XPO7, XRCC5, XRCC6, XRN1, XRN2, YARS2, YBX1, YBX2, YBX3, YTHDC2, YTHDF1, YTHDF2, YTHDF3, ZC3H10, ZC3H12B, ZC3H12C, ZC3H12D, ZC3H14, ZC3H15, ZC3H3, ZC3H8, ZC3HAV1, ZC3HAV1L, ZC3HC1, ZCCHC13, ZCCHC14, ZCCHC17, ZCCHC2, ZCCHC24, ZCCHC3, ZCCHC9, ZFC3H1, ZFP36L2, ZFR, ZFR2, ZMAT2, ZMAT3, ZMAT5, ZNF106, ZNF239, ZNF346, ZNF385A, ZNF473, ZNF579, ZNF598, ZNF622, ZNF74, ZNFX1, ZNHIT6, ZRANB2

Column: fcell-09-713852.nxml--Up-regulated_key_RBPs
Caption: (|log2FC| > 1.0) (DDX60 and IGF2BP3: upregulated, PAIP2B, AZGP1, PDCD4, SIDT2, and RNASE1: downregulated) (**Table 2**)  Information of the DE-RBPs used for target RNA identification. Hub RBPs along with the top-altered RBPs are included in this group. These set of RBPs are presented in the table as (A) upregulated RBPs and B) downregulated RBPsRBPAZGP1P4HBPAIP2BPDCD4RNASE1SIDT2
Genes (10): DDX60, IFIT1, IFIT3, ISG20, NIP7, OASL, PRDX1, RNASEL, SNRPD1, ZC3HAV1

Column: fcell-09-713852.nxml--Unnamed_2
Genes (10): EIF2AK2, IFIT2, IGF2BP3, MVP, OAS3, PARP4, RCC2, RUVBL1, TEP1, ZNFX1

Column: fcell-09-713852.nxml--Unnamed_4
Genes (6): AZGP1, P4HB, PAIP2B, PDCD4, RNASE1, SIDT2

Column: Table1.XLSX-Sheet1-RBP_SYMBOL
Caption: Click here for additional data file
Genes (1613): A1CF, AAR2, AARS1, AARS2, AARSD1, AATF, ABCE1, ABCF1, ABT1, ACIN1, ACO1, ADAD1, ADAD2, ADAR, ADARB1, ADARB2, ADAT1, ADAT2, ADAT3, AEN, AFF1, AFF2, AFF3, AFF4, AGFG1, AGO1, AGO2, AGO3, AGO4, AIMP1, AIMP2, AKAP1, AKAP17A, AKAP8, AKAP8L, ALKBH1, ALKBH5, ALKBH8, ALYREF, ANG, ANGEL1, ANGEL2, ANKHD1, ANKRD17, APEX1, API5, APOBEC1, APOBEC2, APOBEC3C, APOBEC3F, APOBEC3G, APOBEC3H, APOBEC4, APTX, AQR, ARHGEF28, ARL6IP4, ASCC1, ASH1L, ATXN1, ATXN1L, ATXN2, ATXN2L, AUH, AZGP1, BARD1, BAZ2A, BAZ2B, BCDIN3D, BCLAF1, BCLAF3, BICC1, BMS1, BOLL, BOP1, BRCA1, BRIX1, BTF3, BUD13, BYSL, BZW1, BZW2, C11orf68, C1D, C1QBP, C1orf35, C2orf15, CACTIN, CALR, CALR3, CANX, CAPRIN1, CAPRIN2, CARHSP1, CARS1, CARS2, CASC3, CAVIN1, CCAR1, CCAR2, CCDC137, CCDC59, CCDC86, CCDC9, CCNT1, CCNT2, CD2BP2, CDC40, CDC5L, CDK5RAP1, CDK9, CDKN2AIP, CEBPZ, CELF1, CELF2, CELF3, CELF4, CELF5, CELF6, CHD2, CHERP, CHTOP, CIRBP, CKAP4, CLASRP, CLK1, CLK2, CLK3, CLK4, CLP1, CMSS1, CMTR1, CMTR2, CNBP, CNOT1, CNOT10, CNOT11, CNOT2, CNOT3, CNOT4, CNOT6, CNOT6L, CNOT7, CNOT8, CNOT9, CNP, CPEB1, CPEB2, CPEB3, CPEB4, CPSF1, CPSF2, CPSF3, CPSF4, CPSF4L, CPSF6, CPSF7, CRNKL1, CRYZ, CSDC2, CSDE1, CSTF1, CSTF2, CSTF2T, CSTF3, CTIF, CTU1, CTU2, CWC15, CWC22, CWC25, CWC27, CWF19L1, CWF19L2, DALRD3, DAP3, DARS1, DARS2, DAZ1, DAZ2, DAZ3, DAZ4, DAZAP1, DAZL, DBR1, DCAF13, DCP1A, DCP1B, DCP2, DCPS, DDX1, DDX10, DDX17, DDX18, DDX19A, DDX19B, DDX20, DDX21, DDX23, DDX24, DDX25, DDX27, DDX28, DDX31, DDX39A, DDX39B, DDX3X, DDX3Y, DDX4, DDX41, DDX42, DDX43, DDX46, DDX47, DDX49, DDX5, DDX50, DDX51, DDX52, DDX53, DDX54, DDX55, DDX56, DDX59, DDX6, DDX60, DDX60L, DEK, DENR, DGCR8, DGKQ, DHX15, DHX16, DHX29, DHX30, DHX32, DHX33, DHX34, DHX35, DHX36, DHX37, DHX38, DHX40, DHX57, DHX58, DHX8, DHX9, DICER1, DIMT1, DIS3, DIS3L, DIS3L2, DKC1, DNAAF2, DNAAF6, DNAJC17, DNAJC21, DND1, DNMT1, DNMT3B, DNTTIP2, DPPA5, DQX1, DRG1, DRG2, DROSHA, DUS1L, DUS2, DUS3L, DUS4L, DUSP11, DXO, DYNC1H1, DYNLL1, DZIP1, DZIP1L, DZIP3, EARS2, EBNA1BP2, EDC3, EDC4, EDF1, EED, EEF1A1, EEF1A2, EEF1AKMT2, EEF1B2, EEF1D, EEF1E1, EEF1G, EEF2, EEF2K, EEFSEC, EFL1, EFTUD2, EIF1, EIF1AD, EIF1AX, EIF1AY, EIF1B, EIF2A, EIF2AK1, EIF2AK2, EIF2AK3, EIF2AK4, EIF2B1, EIF2B2, EIF2B3, EIF2B4, EIF2B5, EIF2D, EIF2S1, EIF2S2, EIF2S3, EIF3A, EIF3B, EIF3C, EIF3CL, EIF3D, EIF3E, EIF3G, EIF3H, EIF3I, EIF3J, EIF3K, EIF3L, EIF3M, EIF4A1, EIF4A2, EIF4A3, EIF4B, EIF4E, EIF4E1B, EIF4E2, EIF4E3, EIF4ENIF1, EIF4G1, EIF4G2, EIF4G3, EIF4H, EIF5, EIF5A, EIF5A2, EIF5AL1, EIF5B, EIF6, ELAC1, ELAC2, ELAVL1, ELAVL2, ELAVL3, ELAVL4, EMG1, ENDOG, ENDOU, ENDOV, ENOX1, ENOX2, EPRS1, ERAL1, ERI1, ERI2, ERI3, ERN1, ERN2, ESF1, ESRP1, ESRP2, ESS2, ETF1, EWSR1, EXO1, EXOG, EXOSC1, EXOSC10, EXOSC2, EXOSC3, EXOSC4, EXOSC5, EXOSC6, EXOSC7, EXOSC8, EXOSC9, EZH2, EZR, FAM120A, FAM120B, FAM120C, FARS2, FARSA, FARSB, FASN, FASTK, FASTKD1, FASTKD2, FASTKD3, FASTKD4, FASTKD5, FAU, FBL, FBLL1, FBXO17, FCF1, FDXACB1, FIP1L1, FLNA, FMR1, FRG1, FSAF1, FTO, FTSJ1, FTSJ3, FUBP1, FUBP3, FUS, FXR1, FXR2, FYTTD1, G3BP1, G3BP2, GAPDH, GAR1, GATB, GATC, GCFC2, GEMIN2, GEMIN4, GEMIN5, GEMIN6, GEMIN7, GEMIN8, GFM1, GFM2, GLE1, GNL1, GNL2, GNL3, GNL3L, GPATCH1, GPATCH4, GPATCH8, GPKOW, GRSF1, GRWD1, GSPT1, GSPT2, GTF2F1, GTF3A, GTPBP1, GTPBP10, GTPBP2, GTPBP3, GTPBP4, GUF1, H1-0, H1-2, HABP4, HARS1, HARS2, HBS1L, HDLBP, HEATR1, HELZ, HELZ2, HENMT1, HEXIM1, HEXIM2, HINT3, HLA-DRB1, HMGB1, HMGB2, HNRNPA0, HNRNPA1, HNRNPA1L2, HNRNPA2B1, HNRNPA3, HNRNPAB, HNRNPC, HNRNPCL1, HNRNPD, HNRNPDL, HNRNPF, HNRNPH1, HNRNPH2, HNRNPH3, HNRNPK, HNRNPL, HNRNPLL, HNRNPM, HNRNPR, HNRNPU, HNRNPUL1, HNRNPUL2, HSP90AA1, HSP90AB1, HSP90B1, HSPA1B, HSPA8, HSPA9, HTATSF1, IARS1, IARS2, IFIH1, IFIT1, IFIT1B, IFIT2, IFIT3, IFIT5, IGF2BP1, IGF2BP2, IGF2BP3, IGHMBP2, ILF2, ILF3, IMP3, IMP4, INTS1, INTS10, INTS11, INTS12, INTS2, INTS3, INTS4, INTS5, INTS6, INTS6L, INTS7, INTS8, INTS9, IPO11, IPO13, IPO4, IPO5, IPO7, IPO8, IPO9, IREB2, ISG20, ISG20L2, ISY1, JAKMIP1, JOSD2, KARS1, KAT8, KGD4, KHDC1, KHDC1L, KHDRBS1, KHDRBS2, KHDRBS3, KHNYN, KHSRP, KIF1C, KIN, KPNB1, KRR1, KYAT3, L1TD1, L3MBTL3, LARP1, LARP1B, LARP4, LARP4B, LARP6, LARP7, LARS1, LARS2, LAS1L, LCMT2, LEMD3, LENG9, LGTN, LIN28A, LIN28B, LLPH, LOC102724813, LONP1, LRPPRC, LRRC47, LRRFIP1, LRRFIP2, LSG1, LSM1, LSM10, LSM11, LSM12, LSM14A, LSM14B, LSM2, LSM3, LSM4, LSM5, LSM6, LSM7, LUC7L, LUC7L2, LUC7L3, LUZP4, LYAR, MAEL, MAGOH, MAGOHB, MAK16, MAP4, MARF1, MARS2, MATR3, MAZ, MBNL1, MBNL2, MBNL3, MCM3AP, MCTS1, MDH2, MECP2, MEPCE, METTL1, METTL14, METTL25B, METTL2A, METTL2B, METTL3, METTL5, MEX3A, MEX3B, MEX3C, MEX3D, MFAP1, MIF4GD, MKRN1, MKRN2, MKRN3, MOV10, MOV10L1, MPHOSPH10, MPHOSPH6, MRM1, MRM2, MRM3, MRPL1, MRPL10, MRPL11, MRPL12, MRPL13, MRPL14, MRPL15, MRPL16, MRPL17, MRPL18, MRPL19, MRPL2, MRPL20, MRPL21, MRPL22, MRPL23, MRPL24, MRPL27, MRPL28, MRPL3, MRPL30, MRPL32, MRPL33, MRPL34, MRPL35, MRPL36, MRPL37, MRPL38, MRPL39, MRPL4, MRPL40, MRPL41, MRPL42, MRPL43, MRPL44, MRPL45, MRPL46, MRPL47, MRPL48, MRPL49, MRPL50, MRPL51, MRPL52, MRPL53, MRPL54, MRPL55, MRPL57, MRPL58, MRPL9, MRPS10, MRPS11, MRPS12, MRPS14, MRPS15, MRPS16, MRPS17, MRPS18A, MRPS18B, MRPS18C, MRPS2, MRPS21, MRPS22, MRPS23, MRPS24, MRPS25, MRPS26, MRPS27, MRPS28, MRPS30, MRPS31, MRPS33, MRPS34, MRPS35, MRPS5, MRPS6, MRPS7, MRPS9, MRRF, MRTO4, MSI1, MSI2, MSL3, MTDH, MTERF4, MTFMT, MTG1, MTHFSD, MTIF2, MTIF3, MTO1, MTPAP, MTREX, MTRF1, MTRF1L, MTRFR, MVP, MYBBP1A, MYEF2, N4BP1, NAA38, NAF1, NANOS1, NANOS2, NANOS3, NARS1, NARS2, NAT10, NCBP1, NCBP2, NCBP2L, NCBP3, NDUFV3, NELFE, NFX1, NGDN, NGRN, NHP2, NIFK, NIP7, NKRF, NMD3, NOA1, NOB1, NOC2L, NOC3L, NOC4L, NOCT, NOL10, NOL11, NOL12, NOL3, NOL4, NOL6, NOL7, NOL8, NOL9, NOLC1, NOM1, NONO, NOP10, NOP14, NOP16, NOP2, NOP53, NOP56, NOP58, NOP9, NOVA1, NOVA2, NPM1, NPM2, NPM3, NR0B1, NSA2, NSRP1, NSUN2, NSUN3, NSUN4, NSUN5, NSUN6, NSUN7, NUCLEOLIN, NUDT16, NUDT16L1, NUDT21, NUFIP1, NUFIP2, NUP153, NUP42, NUTF2, NXF1, NXF2, NXF2B, NXF3, NXT1, NXT2, NYNRIN, OAS1, OAS2, OAS3, OASL, P4HB, PA2G4, PABPC1, PABPC1L, PABPC1L2A, PABPC1L2B, PABPC3, PABPC4, PABPC4L, PABPC5, PABPN1, PABPN1L, PAIP1, PAIP2, PAIP2B, PAN2, PAN3, PAPOLA, PAPOLB, PAPOLG, PARK7, PARN, PARP1, PARP10, PARP12, PARP14, PARP4, PARS2, PATL1, PATL2, PCBP1, PCBP2, PCBP3, PCBP4, PCF11, PDCD11, PDCD4, PDCD7, PDE12, PDE6B, PEBP1, PEG10, PELO, PES1, PHAX, PHF5A, PHRF1, PIH1D1, PIH1D2, PIN4, PINX1, PIWIL1, PIWIL2, PIWIL3, PIWIL4, PLD6, PLRG1, PNLDC1, PNN, PNO1, PNPT1, PNRC2, POLDIP3, POLR1E, POLR1G, POLR2A, POLR2B, POLR2D, POLR2E, POLR2F, POLR2G, POLR2H, POLR2I, POLR2J, POLR2J2, POLR2J3, POLR2K, POLR2L, POLRMT, POP1, POP4, POP5, POP7, PPAN, PPARGC1A, PPARGC1B, PPHLN1, PPIA, PPIB, PPIE, PPIG, PPIH, PPIL3, PPIL4, PPP1R10, PPP1R8, PPRC1, PPWD1, PQBP1, PRDX1, PRIM1, PRKDC, PRKRA, PRORP, PRP4K, PRPF18, PRPF19, PRPF3, PRPF31, PRPF38A, PRPF38B, PRPF39, PRPF4, PRPF40A, PRPF40B, PRPF6, PRPF8, PRR3, PRRC2B, PRRC2C, PSIP1, PSMA1, PSMA6, PSPC1, PSTK, PTBP1, PTBP2, PTBP3, PTCD1, PTCD2, PTCD3, PTGES3, PTGES3L-AARSD1, PTRH1, PTRH2, PTRHD1, PUF60, PUM1, PUM2, PUM3, PURA, PURB, PURG, PUS1, PUS10, PUS3, PUS7, PUS7L, PUSL1, PWP2, PYM1, QKI, QRSL1, QTRT1, QTRT2, R3HCC1, R3HCC1L, R3HDM1, R3HDM2, RACK1, RAD51AP1, RAE1, RALY, RALYL, RAMAC, RAN, RANBP17, RANBP2, RANBP6, RARS1, RARS2, RAVER1, RAVER2, RBBP6, RBFOX1, RBFOX2, RBFOX3, RBM10, RBM11, RBM12, RBM12B, RBM14, RBM15, RBM15B, RBM17, RBM18, RBM19, RBM20, RBM22, RBM23, RBM24, RBM25, RBM26, RBM27, RBM28, RBM3, RBM33, RBM34, RBM38, RBM39, RBM4, RBM41, RBM42, RBM43, RBM44, RBM45, RBM46, RBM47, RBM48, RBM4B, RBM5, RBM6, RBM7, RBM8A, RBMS1, RBMS2, RBMS3, RBMX, RBMX2, RBMXL1, RBMXL2, RBMXL3, RBMY1A1, RBMY1B, RBMY1D, RBMY1E, RBMY1F, RBMY1J, RBPMS, RBPMS2, RC3H1, RC3H2, RCAN2, RCAN3, RCC1L, RCC2, RCL1, RD3, RDM1, REPIN1, REXO1, REXO2, REXO4, REXO5, RIDA, RIGI, RIOK1, RIOK2, RIOK3, RNASE1, RNASE10, RNASE11, RNASE12, RNASE13, RNASE2, RNASE3, RNASE4, RNASE6, RNASE7, RNASE8, RNASE9, RNASEH1, RNASEH2A, RNASEH2B, RNASEH2C, RNASEK, RNASEL, RNASET2, RNF113A, RNF113B, RNF17, RNGTT, RNH1, RNMT, RNPC3, RNPS1, RO60, RP9, RPF1, RPF2, RPL10, RPL10A, RPL10L, RPL11, RPL12, RPL13, RPL13A, RPL14, RPL15, RPL17, RPL18, RPL18A, RPL19, RPL21, RPL22, RPL22L1, RPL23, RPL23A, RPL24, RPL26, RPL26L1, RPL27, RPL27A, RPL28, RPL29, RPL3, RPL30, RPL31, RPL32, RPL34, RPL35, RPL35A, RPL36, RPL36A, RPL36AL, RPL37, RPL37A, RPL38, RPL39, RPL39L, RPL3L, RPL4, RPL41, RPL5, RPL6, RPL7, RPL7A, RPL7L1, RPL8, RPL9, RPLP0, RPLP1, RPLP2, RPN1, RPP14, RPP21, RPP25, RPP25L, RPP30, RPP38, RPP40, RPS10, RPS11, RPS12, RPS13, RPS14, RPS15, RPS15A, RPS16, RPS17, RPS18, RPS19, RPS19BP1, RPS2, RPS20, RPS21, RPS23, RPS24, RPS25, RPS26, RPS27, RPS27A, RPS27L, RPS28, RPS29, RPS3, RPS3A, RPS4X, RPS4Y1, RPS4Y2, RPS5, RPS6, RPS7, RPS8, RPS9, RPSA, RPUSD1, RPUSD2, RPUSD3, RPUSD4, RRBP1, RRP1, RRP12, RRP15, RRP1B, RRP36, RRP7A, RRP8, RRP9, RRS1, RSL1D1, RSL24D1, RSRC1, RTCA, RTCB, RTF1, RTL3, RUVBL1, RUVBL2, SAFB, SAFB2, SAMD14, SAMD4A, SAMD4B, SAMHD1, SAP18, SARNP, SARS2, SART1, SART3, SBDS, SCAF1, SCAF11, SCAF4, SCAF8, SCAND1, SECISBP2, SECISBP2L, SEPSECS, SERBP1, SETD1A, SETD1B, SETD7, SETX, SF1, SF3A1, SF3A2, SF3A3, SF3B1, SF3B2, SF3B3, SF3B4, SF3B5, SF3B6, SFMBT2, SFPQ, SFSWAP, SHQ1, SIDT1, SIDT2, SKIC2, SKIC8, SLBP, SLC4A1AP, SLIRP, SLTM, SLU7, SMAD1, SMAD2, SMAD3, SMAD4, SMAD5, SMAD6, SMAD7, SMAD9, SMG1, SMG5, SMG6, SMG7, SMG8, SMG9, SMN1, SMN2, SMNDC1, SND1, SNIP1, SNRNP200, SNRNP25, SNRNP27, SNRNP35, SNRNP40, SNRNP48, SNRNP70, SNRPA, SNRPA1, SNRPB, SNRPB2, SNRPC, SNRPD1, SNRPD2, SNRPD3, SNRPE, SNRPF, SNRPG, SNRPN, SNU13, SNUPN, SNW1, SON, SPATS2, SPATS2L, SPEN, SPOUT1, SRA1, SRBD1, SREK1, SRFBP1, SRP14, SRP19, SRP54, SRP68, SRP72, SRP9, SRPK2, SRPRA, SRRM1, SRRM2, SRRM3, SRRM4, SRRT, SRSF1, SRSF10, SRSF11, SRSF12, SRSF2, SRSF3, SRSF4, SRSF5, SRSF6, SRSF7, SRSF8, SRSF9, SSB, SSBP1, SSRP1, SSU72, STAU1, STAU2, STN1, STRAP, STRBP, SUB1, SUGP1, SUGP2, SUPT16H, SUPT4H1, SUPT5H, SUPT6H, SUPV3L1, SURF6, SUZ12, SWT1, SYF2, SYMPK, SYNCRIP, SYNE1, SYNJ1, SYNJ2, TACC1, TACC2, TAF15, TAF9, TARBP1, TARBP2, TARDBP, TARS1, TARS2, TARS3, TBL3, TCERG1, TCOF1, TDRD1, TDRD10, TDRD12, TDRD15, TDRD3, TDRD5, TDRD6, TDRD7, TDRD9, TDRKH, TEFM, TENT2, TENT4A, TENT4B, TENT5A, TEP1, TERT, TEX13A, TFAM, TFB1M, TFB2M, TFIP11, TGS1, THG1L, THOC1, THOC2, THOC3, THOC5, THOC6, THOC7, THRAP3, THUMPD1, THUMPD2, THUMPD3, TIA1, TIAL1, TIPARP, TLR2, TLR3, TLR7, TLR8, TMEM63A, TNPO1, TNPO2, TNPO3, TNRC6A, TNRC6B, TNRC6C, TOE1, TOP1, TOP3B, TPR, TRA2A, TRA2B, TRDMT1, TRIM21, TRIM25, TRIM56, TRIM71, TRIT1, TRMT1, TRMT10A, TRMT10B, TRMT10C, TRMT11, TRMT112, TRMT13, TRMT1L, TRMT2A, TRMT2B, TRMT44, TRMT5, TRMT6, TRMT61A, TRMT61B, TRMU, TRNAU1AP, TRNT1, TRPT1, TRUB1, TRUB2, TSEN15, TSEN2, TSEN34, TSEN54, TSFM, TSLIG3A, TSLIG3B, TSLIG3C, TSN, TSNAX, TSR1, TSR2, TSR3, TST, TTC14, TTF2, TUFM, TUT1, TUT4, TUT7, TXN, TXNL4A, TXNL4B, TYW1, TYW2, TYW3, TYW5, U2AF1, U2AF1L4, U2AF2, U2SURP, UBA1, UBA52, UBAP2, UBAP2L, UBTF, UHMK1, UNK, UNKL, UPF1, UPF2, UPF3A, UPF3B, URB1, URB2, URM1, USB1, USP10, USP39, UTP11, UTP14A, UTP14C, UTP15, UTP18, UTP20, UTP23, UTP3, UTP6, VARS1, VARS2, WARS1, WARS2, WBP4, WDHD1, WDR12, WDR3, WDR36, WDR4, WDR43, WDR46, WDR5, WDR75, WDR83, WRAP53, XAB2, XPO1, XPO4, XPO5, XPO6, XPO7, XPOT, XRCC5, XRCC6, XRN1, XRN2, YARS1, YARS2, YBX1, YBX2, YBX3, YRDC, YTHDC1, YTHDC2, YTHDF1, YTHDF2, YTHDF3, ZC3H10, ZC3H11A, ZC3H12A, ZC3H12B, ZC3H12C, ZC3H12D, ZC3H13, ZC3H14, ZC3H15, ZC3H18, ZC3H3, ZC3H4, ZC3H6, ZC3H7A, ZC3H7B, ZC3H8, ZC3HAV1, ZC3HAV1L, ZC3HC1, ZCCHC13, ZCCHC14, ZCCHC17, ZCCHC2, ZCCHC24, ZCCHC3, ZCCHC7, ZCCHC8, ZCCHC9, ZCRB1, ZFC3H1, ZFP36, ZFP36L1, ZFP36L2, ZFR, ZFR2, ZGPAT, ZMAT2, ZMAT3, ZMAT5, ZNF106, ZNF239, ZNF326, ZNF346, ZNF385A, ZNF473, ZNF579, ZNF598, ZNF622, ZNF638, ZNF74, ZNF768, ZNFX1, ZNHIT6, ZRANB2, ZRSR2

Column: Table6.XLSX-Long_noncoding_RNA-RBP
Caption: Click here for additional data file
Genes (19): DDX60, EIF2AK2, IFIT1, IFIT2, IFIT3, IGF2BP3, ISG20, MVP, OAS3, OASL, PDCD4, PRDX1, RCC2, RNASE1, RNASEL, RUVBL1, SIDT2, ZC3HAV1, ZNFX1

Column: Table6.XLSX-Small_noncoding_RNA-RBP
Caption: Click here for additional data file
Genes (7): EIF2AK2, IFIT1, IGF2BP3, P4HB, PDCD4, RNASE1, SNRPD1

Column: Table5.XLSX-Coding_Target-RBP
Caption: Click here for additional data file
Genes (26): AZGP1, DDX60, EIF2AK2, IFIT1, IFIT2, IFIT3, IGF2BP3, ISG20, MVP, NIP7, OAS3, OASL, P4HB, PAIP2B, PARP4, PDCD4, PRDX1, RCC2, RNASE1, RNASEL, RUVBL1, SIDT2, SNRPD1, TEP1, ZC3HAV1, ZNFX1

Column: Table5.XLSX-Coding_Target-mRNA_Target
Caption: Click here for additional data file
Genes (201): ABL1, ACOT7, ACTB, ACTG1, ADRA2C, AGAP1, AGTRAP, ALB, ALYREF, ANAPC11, ANKRD65, APLP2, ARCN1, ARMC10, B4GALT2, BCL3, BMP6, C11orf68, CACNG6, CACNG8, CAPNS1, CBX4, CCM2, CCND3, CCNQ, CDK2AP1, CDV3, CERS2, CHCHD4, CHD8, CHLSN, CHST12, CIC, CLEC3B, CMC4, CMTM4, COX7C, CRIP2, CSNK1E, CTDNEP1, CUX1, CYBA, DPP6, DRD4, DYNLL1, ECHS1, EFNA1, EIF2AK1, ENTR1, EPAS1, EXOC3, FAM220A, FAM89B, FBLL1, FGF2, FN1, FOXD1, FOXK2, FRAS1, GALR3, GAPDH, GGA1, GIPC1, GOLPH3, GPI, GSTZ1, H2AZ2, HAGHL, HECA, HIPK2, HMGB1, HOXB3, HRAS, HSPD1, HTT, IFNGR2, IGF1R, IGF2, ILK, INAFM1, INO80B, JAG2, JHY, KCNF1, KHSRP, KIAA2013, LDHA, LFNG, LIMCH1, LMO2, LRRC10B, LY6K, LYZ, LZTS2, MAF, MAN1A1, MAP6D1, MAPK3, MAPT, MBD2, METRNL, MPND, MSANTD3, MST1R, MVP, MXI1, MYB, MYC, MZT2B, NADK2, NKAIN4, NMB, NME4, NRG3, NRGN, NRTN, NT5DC2, NT5M, OLFM1, PABPC1, PABPN1, PARD6A, PCBD1, PCSK6, PDCD2, PEG10, PHF10, PIP4K2B, PKDCC, PKM, POU3F1, PPP1CA, PPP2CB, PRELID2, PRR5, PTF1A, PUM1, PURG, PXDC1, RAB12, RAB43, RAN, RBMX, RC3H2, RELN, RHOA, RPL23A, RPL37, RPS2, RPS27, RPS8, SAMD1, SAP30, SEPTIN3, SERINC2, SERPIND1, SFRP5, SH3BP2, SHC2, SLC12A2, SLC15A4, SLC25A10, SLC25A3, SLC66A2, SMARCD3, SMC4, SNX24, SPINDOC, SPTBN1, SSBP3, ST6GALNAC6, ST7, STK25, SULT4A1, TAF5L, TAFA5, TAMALIN, TCF15, TENT4A, TFEB, TGIF1, THAP9, THBS1, TLE5, TNK2, TPRG1L, TRIB3, TRIP10, TUBA1B, TUBB6, TXNRD2, UBALD2, UBE2M, UBP1, UCHL1, UGGT1, WSB2, ZFTRAF1, ZFYVE21, ZNF358, ZNRD2

Column: Table3.XLSX-Sheet1-Validated_upregulated_RBPs_45
Caption: Click here for additional data file
Genes (45): BARD1, BZW1, CNOT6, DDX39A, DDX60, DDX60L, DNMT1, EIF2AK2, EIF5A2, ERI1, EZR, HENMT1, IFIT1, IFIT2, IFIT3, IGF2BP2, IGF2BP3, ISG20, L3MBTL3, LRRFIP1, MTDH, MVP, NIP7, OAS3, OASL, PARP14, PARP4, PRDX1, PTBP3, RAD51AP1, RBMS1, RCC2, RNASE2, RNASE6, RNASEL, RUVBL1, SNRPD1, SPATS2L, TEP1, TXN, UHMK1, XPO1, ZC3HAV1, ZC3HAV1L, ZNFX1

Column: Table3.XLSX-Sheet1-Validated_downregulated_RBPs_15
Caption: Click here for additional data file
Genes (15): A1CF, ANGEL1, APOBEC2, AZGP1, CSDC2, EIF2AK3, ERN1, LARP1B, P4HB, PAIP2B, PDCD4, PIWIL2, RNASE1, RPL3L, SIDT2
